Paper: PMC10182301
Gene lists read by software from the paper's tables and supplementary files (Rummagene). Names were converted to human gene symbols, whatever the organism studied; row order is not kept.

Column: main.nxml--Unnamed_0
Caption: was CD20+ (median of positive cells, 5%; IQR, 4% to 8%) (Figure 1 and **Table 3**)  Summary of the surface phenotype of KIV and conventional plasmablastsCD19CD20CD38IgMκ/λCD27CD40CD70CD86CD137LOX40-LICOS-LBAFF-RPD-L1
Genes (10): CD27, CD19, CD40, CD274, CD70, TNFSF9, ICOSLG, CD38, CD86, TNFRSF13C
